Paper: PMC10010011
Source: Rummagene, which extracts columns of genes from supplementary tables. Genes are given as human symbols even where the study used another organism, and not in the table's order.

Column: nihms-1872733.nxml--Target_gene
Caption: UFM1TRAPPC1TRAPPC8TRAPPC9TRAPPC10TRAPPC11
Genes (6): TRAPPC1 TRAPPC10 TRAPPC11 TRAPPC8 TRAPPC9 UFM1

Column: NIHMS1872733-supplement-2.xlsx-Sheet1-Table_S1_A_list_of_significant_gene_hits_from_the_CRISPR_screen_Related_to_Figure_1
Caption: independent repeats, which correspond to 234 significant gene hits (p < 0.01) (Figure 1E; **Table S1**)
Genes (230): AARS1 ABCA5 ACO2 ADM2 ALPK3 ARMC7 ARSA ASF1B ATP6AP1 BCAP29 BMP6 BSPRY C1S C2orf68 C6orf132 CAMK1 CCDC85B CDC42BPG CDH3 CDK5RAP3 CENATAC CLSTN1 CMTR1 CNNM1 CNTROB COL27A1 COLEC10 COMMD3 CORO2A CPAP CRCP CTF1 CTSG CYLC2 DACT3 DDRGK1 DDX3X DDX60 DEFB125 DET1 DHX15 DHX38 DHX8 DNAI2 DNAJB11 DTD1 EBF2 EEF1G EIF5A EIF5AL1 EIF6 EME1 ERICH6B ESCO1 EVPLL F12 F3 FAM25A FAM50A FOXO4 FRMD6 FUT8 GAGE1 GAGE12B GAPDH GCN1 GEMIN5 GLT8D2 GNRHR GPRIN3 GTF3C1 H3C15 H4C14 HLCS HMG20B HMGN1 HSF1 HSPA13 HYOU1 IFITM10 IFNA5 IFT88 INO80C INTS3 ITLN1 JPH4 KDM2A KLHL22 KLK11 KRT10 KRTAP19-7 L3HYPDH LAMTOR3 LMO4 LSM12 LSM7 LTN1 MAP3K11 MAP7D2 MEP1B METTL1 MYLK2 MYLK3 NAA38 NELFA NELFB NELFCD NEMF NME8 NMNAT2 NMT1 NPAS1 NRF1 NUMA1 OCA2 OR10C1 OR5W2 PBDC1 PCDHA2 PCLO PDGFC PEX1 PGA3 PIGY PKIG PLAA POFUT2 POLR3C POLR3E POLR3H POLR3K PRKCH PRMT2 PRMT5 PRPF3 PRPF4 PRRX1 PSMA7 RAB34 RABGGTA RAC1 RAD9A RC3H1 REV3L REXO2 RNF138 RPA1 RPA3 RPL10A RPL15 RPL23A RPL7A RPLP0 RPS25 RSBN1L RSL24D1 RSPH1 SAA2 SART3 SAXO4 SAYSD1 SEC61B SEC62 SHOC2 SIRT4 SLC35D3 SLC35E3 SMC1A SMN1 SNRNP27 SNRPA SNRPD3 SNRPE SPATA31D3 SPATA31F1 SRR SSH3 STRN3 SUDS3 SURF4 SYMPK TAF10 TAF2 TAF8 TAS2R43 TBC1D1 TBL2 TCF25 TECPR1 THEM6 TNFSF4 TNNI2 TRAPPC1 TRAPPC8 TRDN TRIM25 TRIM33 TRIM4 TTC9C TUT1 TXNL4A U2AF1 UBA5 UBE2B UBE4B UCP1 UFC1 UFD1 UFM1 UFSP2 UGT1A1 UGT2B15 UPF1 USO1 USP17L11 VENTX VOPP1 WDR6 WFDC9 WSB2 XAGE1A ZC2HC1A ZCCHC10 ZDHHC11 ZFHX3 ZFP37 ZNF496 ZNF574 ZNG1A ZNHIT2
